Paper: PMC7118104
Source: Rummagene, which extracts columns of genes from supplementary tables. Genes are given as human symbols even where the study used another organism, and not in the table's order.

Column: 41422_2020_Article_295.nxml--Modification
Caption: the activation of the different inflammasome sensors. These post-translational modifications are summarized in Table **1**  Post-translational modifications regulating inflammasome activityCleavagePhosphorylationJNKPKDPKAPTPN22LRR domainFBXL2TRIM31MARCH7ARIH2C419 (h)Unknown
Genes (7): ARIH2 FBXL2 MAPK8 MARCHF7 PRKD1 PTPN22 TRIM31
